Paper: PMC11440907
Gene lists read by software from the paper's tables and supplementary files (Rummagene). Names were converted to human gene symbols, whatever the organism studied; row order is not kept.

Column: 12967_2024_Article_5688.nxml-Table_1-Genes
Genes (8): OPA1 FIS1 IL18 HMOX1 MFN1 SIRT1 TNF MFN2
